Gene lists read by software from the paper's tables and supplementary files (Rummagene). Names were converted to human gene symbols, whatever the organism studied; row order is not kept.

Genes (18): CHMP4C, CYP1B1, DOCK5, ELOVL6, FOSL1, INHBB, MOCOS, NETO2, NOCT, OSMR, PLEKHG2, PNCK, PRRX2, RDH10, S100A14, SERPINE2, STEAP1, TDO2
Column: 12672_2025_2262_MOESM2_ESM.xlsx-Sheet_1-Only_WGCNA

Genes (2038): AADAC, ABCA3, ABCA6, ABCA8, ABCA9, ABCB9, ABCC10, ABCC9, ABCD1, ABCG2, ABHD5, ABHD6, ABLIM1, ABLIM3, ABTB2, ACAA2, ACACB, ACAD8, ACADL, ACAT1, ACE2, ACHE, ACOT1, ACOT11, ACOXL, ACP5, ACP6, ACSL4, ACTG2, ACVRL1, ACY3, ADAMTS1, ADAMTS8, ADAMTS9, ADAMTSL3, ADARB1, ADGRB3, ADGRE1, ADGRE3, ADGRF5, ADGRG1, ADGRG6, ADGRL2, ADGRL3, ADH1A, ADH1C, ADHFE1, ADM2, ADNP, ADPRH, ADRA1B, ADRB1, ADRB2, AFF2, AFF3, AGBL1, AGR3, AGRN, AGRP, AGTPBP1, AHNAK, AIF1, AK1, AK2, AKAP12, AKAP13, AKAP14, AKR1B10, ALAS2, ALB, ALDH1A1, ALDH1A2, ALDH1L1, ALDH3B1, ALDH3B2, ALDOB, ALOX15, ALOX5, ALOX5AP, ALPL, ALPP, AMD1, ANG, ANGPT1, ANGPTL1, ANGPTL5, ANGPTL7, ANK2, ANKRD1, ANKRD29, ANKRD37, ANKS1A, ANKS3, ANOS1, ANPEP, ANXA1, ANXA10, ANXA3, ANXA6, ANXA9, AOC3, AOX1, AP1G2, AP1M2, AP1S2, APBB2, APCDD1, APH1B, APIP, APLN, APOBEC3A, APOBEC4, APOL3, APOLD1, AQP1, AQP11, AQP4, AQP9, ARHGAP15, ARHGAP20, ARHGAP24, ARHGAP28, ARHGAP29, ARHGAP30, ARHGEF10, ARHGEF15, ARHGEF19, ARHGEF3, ARHGEF6, ARL14, ARL3, ARL9, ARMCX1, ARRDC4, ART4, ASNS, ASPA, ASPHD1, ASPHD2, ATIC, ATOH8, ATP13A2, ATP1A2, ATP1B1, ATP1B3, ATP6V1C2, ATXN2L, AVPI1, AXIN2, AZI2, B3GALNT1, B3GALNT2, B3GAT3, B3GNT4, B4GALNT4, BAALC, BANK1, BARD1, BARX1, BARX2, BASP1, BCAS1, BCHE, BCL6B, BCL7B, BCL9, BCL9L, BCO1, BCORL1, BEX1, BHMT2, BLZF1, BMP5, BMP8B, BNC2, BNIP2, BOP1, BORCS7, BPHL, BRI3BP, BST1, BTNL9, BYSL, BZW2, C10orf67, C12orf57, C1QB, C1QC, C1QTNF6, C1QTNF7, C1S, C1orf115, C1orf159, C1orf162, C1orf198, C1orf21, C1orf53, C1orf74, C1orf87, C2, C22orf15, C2orf15, C3, C3AR1, C3orf38, C4BPA, C4BPB, C5, C5AR1, C6, C6orf120, C7, C8B, C8orf34, C9orf72, CA10, CA2, CA3, CA4, CA5B, CAB39L, CABCOCO1, CABLES2, CABP4, CABYR, CACHD1, CACNA2D2, CACNA2D3, CALB2, CALCOCO1, CALCOCO2, CALCRL, CALM1, CALML5, CALU, CAMK2N1, CAMP, CANT1, CAPN5, CAPN9, CAPSL, CARD11, CARMIL2, CASKIN2, CASP1, CASP12, CASP5, CASQ2, CATSPER2, CAV2, CAVIN2, CAVIN3, CCBE1, CCDC14, CCDC15, CCDC17, CCDC24, CCDC3, CCDC34, CCDC47, CCDC60, CCDC68, CCDC69, CCDC85A, CCL14, CCL18, CCL23, CCL24, CCL5, CCN1, CCN5, CCND2, CCNDBP1, CCR1, CCT3, CD160, CD163, CD1A, CD1C, CD207, CD247, CD300C, CD300LF, CD300LG, CD33, CD36, CD37, CD47, CD48, CD52, CD53, CD58, CD59, CD68, CD69, CD83, CD86, CDC25C, CDC42BPA, CDC42EP2, CDH13, CDH17, CDH19, CDH5, CDH6, CDK5RAP3, CDKL5, CDO1, CEACAM7, CEL, CEP72, CES1, CFAP107, CFAP126, CFAP161, CFAP206, CFAP251, CFAP300, CFAP52, CFAP53, CFAP61, CFD, CFH, CFL2, CFTR, CGNL1, CH25H, CHAF1A, CHD1L, CHGB, CHI3L1, CHI3L2, CHIA, CHN1, CHPT1, CHRDL1, CHRM1, CHRNA5, CHRNB1, CHST7, CHST9, CHURC1, CIB2, CIMAP1C, CIMIP1, CIRBP, CITED2, CKM, CKS1B, CLASP2, CLC, CLCF1, CLDN11, CLDN12, CLDN18, CLDN2, CLDN5, CLDN7, CLEC10A, CLEC12A, CLEC14A, CLEC1A, CLEC1B, CLEC2B, CLEC3B, CLEC4A, CLEC4E, CLEC7A, CLIC2, CLIC3, CLIC4, CLIC5, CLIC6, CLN5, CLRN3, CLTRN, CLXN, CMKLR1, CMTM2, CNBP, CNGA1, CNKSR1, CNN1, CNOT3, CNTN6, CNTNAP2, COASY, COBL, COCH, COL11A1, COL13A1, COL22A1, COL24A1, COL27A1, COL4A3, COL4A5, COLEC12, COMT, CORO1C, CORO2B, COX4I2, COX7A1, CPA3, CPAMD8, CPB2, CPD, CPNE4, CPSF6, CPVL, CPXM2, CR2, CRABP1, CRADD, CRBN, CRIM1, CRK, CRTAC1, CRTAP, CRY1, CRY2, CRYAB, CSF3, CSF3R, CSNK1D, CSPG4, CSRP1, CST5, CST7, CSTA, CSTF2, CTDSPL, CTSF, CTSG, CTSH, CTSO, CTSS, CTSW, CUEDC1, CUL7, CX3CL1, CX3CR1, CXCL16, CXCL5, CXCL9, CXXC5, CYB5A, CYBC1, CYBRD1, CYGB, CYP1A2, CYP21A2, CYP26B1, CYP27A1, CYP2F1, CYP2U1, CYP39A1, CYP3A5, CYP3A7, CYP4B1, CYP4F11, CYP4V2, CYP4X1, CYRIA, CYSLTR1, CYTL1, CYYR1, DAAM2, DAB2, DACH1, DAP, DAPK1, DAPK2, DARS2, DCBLD1, DCBLD2, DCLRE1C, DCN, DCTN6, DDR1, DDX11, DDX27, DDX51, DDX56, DECR2, DEFB1, DENND2A, DENND3, DENR, DEPDC1, DEPDC1B, DEPP1, DES, DGAT1, DHTKD1, DIPK2A, DIPK2B, DISP1, DIXDC1, DKK2, DKK3, DLEC1, DLG5, DLL1, DLX3, DLX5, DMBT1, DMBX1, DMRTA2, DNAH7, DNAI1, DNAI3, DNAI7, DNAJB1, DNAJB4, DNAJC18, DNALI1, DNASE1L3, DNASE2B, DNM3, DNTTIP1, DOCK11, DOCK2, DOCK8, DOCK9, DOK2, DOK6, DONSON, DOP1B, DPEP2, DPP3, DPT, DPY19L1, DPYSL2, DRC2, DRC3, DTNB, DTX2, DUOX1, DYNC2H1, DYNC2I2, DYNLRB2, DYNLT5, DYSF, E2F8, ECHDC1, ECM1, ECM2, EDIL3, EDN1, EDN2, EDNRA, EDNRB, EFEMP2, EFHB, EFNB2, EGFL6, EGFL7, EGR3, EHD2, EIF1B, EIF2AK1, EIF2AK4, EIF4E3, EIF4G3, ELAPOR2, ELF5, ELL3, ELMO1, EMCN, EME1, EMILIN2, EML1, EMP1, EMP2, EMP3, ENC1, ENPP2, ENPP4, ENTPD4, ENTPD5, EPB41L2, EPB41L3, EPB41L5, EPHA1, EPHB3, EPHX2, EPRS1, EPS15, ERBB3, ERN2, ESAM, ESD, ETV1, ETV5, ETV7, EVI2B, EXO1, EXOSC4, EXOSC5, EYA4, F10, F11, F13A1, F5, F8, FA2H, FAAP100, FABP4, FABP5, FAM107A, FAM241A, FAM43A, FAM81A, FAM89A, FASTKD4, FAT3, FBLN1, FBLN5, FBXL5, FBXL7, FBXO15, FBXO16, FBXO32, FBXO7, FBXO8, FCER1A, FCER1G, FCGR2A, FCN1, FCN3, FCRL5, FDX1, FEZ1, FFAR2, FGB, FGD3, FGD5, FGD6, FGF14, FGFBP1, FGFR4, FGFRL1, FGL1, FGL2, FGR, FHL1, FHL2, FHL5, FILIP1, FILIP1L, FKBP14, FKBP1B, FLI1, FLNC, FLRT2, FLRT3, FMO2, FMO3, FOLR1, FOLR2, FOLR3, FOSB, FOXF1, FOXF2, FOXRED2, FPR1, FRAS1, FRAT1, FREM2, FRMD3, FRMD4A, FRMD4B, FRMD5, FRY, FSCN2, FTH1, FUBP1, FUT6, FUT8, FXYD1, FXYD3, FXYD6, FYB2, FZD4, FZD6, FZD9, G0S2, GAB3, GABARAPL1, GABARAPL2, GABBR2, GAD1, GADD45B, GAL, GALC, GALE, GALNT13, GALNT14, GALNT3, GALR2, GARNL3, GARRE1, GAS1, GAS6, GATA2, GATA6, GBP4, GCA, GDF10, GFOD1, GFPT1, GFRA2, GGCX, GIMAP1, GIMAP2, GIMAP4, GIMAP6, GIMAP7, GIMAP8, GJA4, GJA5, GJB1, GJC1, GLDN, GLIPR1, GLRX, GLT8D2, GMDS, GMFG, GNAI1, GNAQ, GNG10, GNG12, GNG2, GNG4, GNG7, GNGT1, GNGT2, GNL3L, GNLY, GOLPH3L, GP9, GPA33, GPBAR1, GPC5, GPD1, GPD1L, GPM6A, GPM6B, GPR146, GPR152, GPR162, GPR35, GPR4, GPR65, GPR84, GPR87, GPRC5A, GPT, GPX3, GRAMD2A, GRB7, GRIA1, GRK5, GRP, GSN, GSTA2, GSTCD, GSTM3, GSTM5, GUCY1A2, GYPC, GYPE, GZMA, GZMB, GZMH, H2AC17, H2AC21, HACD1, HAVCR1, HBA2, HBB, HBD, HCK, HCLS1, HCST, HDAC10, HDC, HDGF, HDGFL3, HDHD3, HEBP1, HECA, HECW2, HEG1, HERC3, HES6, HEY1, HEY2, HEYL, HHAT, HHEX, HHIP, HIGD1B, HIP1, HLA-DPA1, HLA-DPB1, HLA-DQA1, HLA-DQB1, HLA-DRA, HLA-DRB1, HLA-DRB3, HLA-E, HLF, HM13, HMGCLL1, HMGCS2, HNF4G, HOMER3, HOOK2, HORMAD1, HOXA2, HOXA4, HOXA5, HOXC13, HOXC8, HOXC9, HOXD1, HP, HPCAL1, HPGD, HPN, HSD11B1, HSD17B13, HSD17B6, HSD3B7, HSDL2, HSF2BP, HSF4, HSPA12B, HSPB2, HSPB3, HSPB6, HSPB7, HSPB8, HTR3A, HTR3C, HTRA4, HYAL1, HYLS1, ICA1, ICAM2, ICAM4, ID3, ID4, IDH2, IDI1, IFI30, IFIT1, IFIT2, IFIT3, IFIT5, IFNA10, IFNGR1, IFT57, IGFBP6, IGFL2, IGSF10, IGSF8, IGSF9B, IL16, IL17D, IL18R1, IL18RAP, IL20RA, IL23A, IL33, IL33R, IL3RA, IL5RA, INA, INHA, INMT, INPP1, INPP5A, INSIG1, IPO13, IPO4, IQCC, IQCE, IQCN, IQGAP2, IQGAP3, IRAK1, IRAK3, IRF8, IRX2, ISCA1, ISCU, ISL1, ISYNA1, ITGA10, ITGA5, ITGA8, ITGAL, ITGAM, ITIH5, ITK, ITLN1, ITLN2, ITM2A, ITM2C, ITPRID2, JAK1, JAM2, JAM3, JAML, JAZF1, JCAD, JCHAIN, JMJD4, JOSD2, JPH1, JPT1, JUP, KCNA5, KCNAB1, KCNE1, KCNIP1, KCNJ15, KCNJ2, KCNJ8, KCNK17, KCNK3, KCNMB4, KCNRG, KCNT2, KCTD10, KCTD12, KCTD15, KCTD7, KHDC4, KHDRBS2, KIAA0040, KIAA0319L, KIF17, KIF1A, KIF1C, KIF23, KISS1, KLB, KLF10, KLF11, KLF13, KLF15, KLF2, KLF6, KLF9, KLHL9, KLK11, KLK12, KLK6, KLRB1, KLRD1, KLRF1, KMO, KRT16, KRT4, KRT6A, KRT6B, KRT86, KRTCAP2, KYNU, L2HGDH, LAD1, LAMA2, LAMA3, LAMA4, LAMC3, LAMP3, LAPTM4B, LAPTM5, LARGE2, LARP6, LAT2, LBH, LBX2, LCN6, LCOR, LCP1, LCT, LDB2, LDHA, LDLR, LDLRAD1, LDOC1, LEFTY2, LGALS3BP, LGI2, LGI3, LHFPL6, LHX6, LIFR, LIG1, LILRA2, LILRA3, LILRA5, LILRB2, LILRB5, LIMS2, LIN7A, LIX1L, LMBRD1, LMCD1, LMNB2, LMO2, LMO7, LMOD1, LMOD3, LMTK3, LONRF1, LPL, LPXN, LRCH2, LRIG3, LRMDA, LRP4, LRP5, LRP8, LRRC15, LRRC18, LRRC20, LRRC23, LRRC25, LRRC31, LRRC32, LRRC36, LRRC45, LRRC46, LRRC49, LRRC8C, LRRN3, LRRTM4, LSAMP, LST1, LTBP4, LTC4S, LXN, LY86, LYPD1, LYPD3, LYPLA2, LYSMD1, LZTFL1, MAL, MAMDC2, MAN1C1, MANEAL, MAOA, MAOB, MAP1LC3C, MAP3K13, MAP3K20, MAP3K8, MAP6, MAP7D2, MAPK13, MAPK4, MAPK8IP3, MAPRE2, MARCO, MARK2, MAT2B, MATN2, MATN3, MB, MBD4, MBOAT2, MBP, MBTD1, MCM10, MCM6, MCM8, MCOLN3, MDGA1, MDH1B, MEGF9, MEIS1, MEOX2, MFAP4, MFAP5, MFNG, MGLL, MGP, MIA3, MICA, MID1IP1, MINAR1, MIX23, MMP28, MMRN1, MMRN2, MND1, MNDA, MOCS1, MOGAT1, MORC2, MPDZ, MPEG1, MPHOSPH9, MPP1, MPZL1, MRAS, MRGPRF, MRPL17, MRPL2, MS4A2, MS4A4A, MS4A6A, MSH5, MSI2, MSLN, MSR1, MSRB3, MSTO1, MSX1, MT1A, MT1M, MT1X, MT2A, MTA1, MTA3, MTBP, MTFR1, MTM1, MTMR12, MTMR9, MUC13, MUSTN1, MXD3, MXRA7, MYADM, MYBPC2, MYCT1, MYEOV, MYH10, MYH11, MYH4, MYL9, MYLIP, MYO1F, MYO3B, MYO9A, MYOC, MYOM2, MYOZ1, MYT1, N4BP2, NAALAD2, NAALADL1, NAP1L3, NAP1L5, NAPSA, NAT9, NAV3, NCALD, NCAM2, NCF1, NCF2, NDRG2, NDRG4, NDST1, NEBL, NEDD4L, NEDD9, NEIL3, NEK7, NEK8, NELL2, NES, NEXN, NFE2, NFIA, NFIL3, NHS, NHSL3, NID1, NINJ2, NIPSNAP1, NIPSNAP3A, NKD1, NKD2, NKG7, NLN, NLRP8, NME4, NME5, NMNAT2, NMUR1, NOC2L, NOL3, NOSTRIN, NOTCH4, NOXA1, NPC1L1, NPLOC4, NPNT, NPR3, NR2F6, NR3C2, NR4A1, NR4A2, NR5A2, NRGN, NRN1, NSUN5, NTNG1, NTRK2, NUBPL, NUCKS1, NUF2, NUP210L, NUPR1, NXF3, NXPH3, OASL, ODAD2, ODAD4, OGDHL, OGN, OIP5, OLFM1, OLFML1, OLFML2A, OLFML3, OLR1, OMD, OPLAH, OPTN, OR11L1, OSBP2, OSBPL11, OSCAR, OSR1, OSTF1, OSTM1, OTC, OTUB2, OTUD1, OTULINL, OTX1, OVCH1, OXT, P2RX1, P2RY12, P2RY13, P2RY6, P3H1, P3H2, P3H3, P4HB, PA2G4, PACRG, PACSIN1, PACSIN3, PADI4, PAEP, PAFAH1B1, PAICS, PAK1, PALLD, PAPSS1, PAQR4, PAQR5, PARS2, PARVA, PAX9, PCDH12, PCDH17, PCDH18, PCDH20, PCDH7, PCDHB4, PCNX2, PCNX3, PCOLCE2, PCSK4, PCSK5, PCSK9, PCYOX1, PDCD1LG2, PDCL, PDE1B, PDE2A, PDE3B, PDE4B, PDE4D, PDE5A, PDE7B, PDE8B, PDIA6, PDK4, PDLIM1, PDLIM3, PDPN, PDZD4, PDZRN3, PEAR1, PEBP4, PECR, PEG3, PENK, PEPD, PFN4, PGAP1, PGBD1, PGC, PGM5, PHACTR1, PHACTR2, PHKG2, PHLDB2, PHLDB3, PHYHD1, PI16, PIAS3, PIF1, PIGX, PIK3AP1, PILRA, PIP4P2, PIP5K1B, PIP5KL1, PITPNA, PITPNM1, PKHD1L1, PKIA, PKIB, PKIG, PKMYT1, PKNOX2, PLA1A, PLA2G1B, PLA2G2D, PLA2G3, PLA2G4A, PLA2G4C, PLA2G4F, PLA2G5, PLA2G7, PLAAT1, PLAC8, PLAC9, PLAGL1, PLCE1, PLCL1, PLCXD3, PLD5, PLEK, PLEKHA1, PLEKHA6, PLEKHH2, PLN, PLPP1, PLPP3, PLSCR4, PLXDC2, PMM2, PMP22, PNMA3, PNMA6A, PNRC1, PNRC2, PODXL, POLD1, POLM, POMT2, POP1, POU4F1, PPAT, PPBP, PPFIA4, PPIL1, PPIL6, PPM1F, PPM1H, PPME1, PPP1R13L, PPP1R14A, PPP1R14C, PPP1R14D, PPP1R15A, PPP1R16B, PPP1R3C, PPP2CB, PPP3CC, PRAM1, PRAME, PRDM6, PRDX4, PREB, PRELP, PREX1, PRF1, PRG4, PRICKLE1, PRICKLE2, PRKCE, PRKG2, PRNP, PROC, PROK2, PROM1, PROS1, PRPF3, PRRG1, PRSS12, PRSS2, PRSS27, PRSS3, PRSS35, PRX, PSCA, PSMD11, PSME4, PTGDS, PTGER2, PTGER4, PTGFR, PTGIR, PTGIS, PTGS1, PTN, PTPN13, PTPN21, PTPRB, PTPRD, PTPRF, PTPRM, PTPRO, PUS7, PUS7L, PUSL1, PXK, PYCR3, PYGB, PZP, QDPR, QKI, QPRT, QTGAL, RAB11FIP1, RAB11FIP2, RAB11FIP4, RAB28, RAB31, RAB32, RAB38, RAB8B, RAD51, RAD9A, RAI1, RAI2, RALB, RAMP2, RAMP3, RANBP3L, RAP1A, RAP2A, RARRES2, RASGRF1, RASGRP2, RASIP1, RASL11A, RASL12, RASSF2, RASSF6, RAVER1, RAVER2, RBM12B, RBM28, RBM7, RBMS3, RBP4, RBP7, RCBTB2, RCE1, RCL1, RDH13, RDM1, RDX, RECQL5, REEP1, REG1A, RELN, REM1, REP15, RERG, RETN, REV3L, RFC4, RFLNB, RFX2, RGL3, RGN, RGS14, RGS16, RGS18, RGS2, RGS22, RGS5, RGS9BP, RHBDD3, RHBDL2, RHEX, RHOB, RHOJ, RHOT2, RHOV, RHPN1, RIPOR1, RNASE1, RND1, RND3, RNF121, RNF122, RNF125, RNF38, ROBO2, ROBO4, ROPN1L, ROR1, ROS1, RP2, RPGR, RPL15, RPL21, RPN2, RPP40, RPS23, RRAS, RS1, RSPO1, RSPO2, RSPO3, RSU1, RTN1, RTN4R, RTN4RL2, RUNX1T1, RUSC1, S100A12, S100A16, S100A3, S100A4, S100A8, SAC3D1, SACM1L, SAMD1, SAMSN1, SAP18, SASH1, SATB2, SBDS, SBK1, SCARA3, SCARA5, SCD, SCEL, SCGB1A1, SCGB3A1, SCGB3A2, SCHIP1, SCLY, SCN2B, SCN4B, SCN7A, SCNN1D, SCNN1G, SCRG1, SCRN1, SCUBE1, SDC2, SDCBP, SDF2L1, SDSL, SEC14L1, SEC14L2, SEC14L4, SEC22C, SEC24D, SEC61A1, SEC61A2, SELE, SELENOP, SELL, SELP, SEMA3B, SEMA3G, SEMA4B, SEMA5A, SEMA6A, SERINC1, SERPINA3, SERPINB5, SERPINB8, SERPINB9, SERPING1, SERPINH1, SERTAD1, SETDB1, SEZ6L2, SFTPA1, SFTPA2, SFTPB, SFTPC, SFTPD, SGCA, SGCB, SGCD, SGCE, SGCG, SGIP1, SGO1, SH2D1B, SH2D3C, SH3BGRL, SH3BP5, SH3D19, SH3GL2, SH3GL3, SH3PXD2B, SHANK3, SHE, SHMT2, SIDT2, SIRPB1, SKIC2, SLA, SLAMF7, SLC11A1, SLC12A4, SLC12A8, SLC14A1, SLC15A1, SLC15A2, SLC15A3, SLC16A6, SLC19A3, SLC1A1, SLC1A5, SLC1A7, SLC20A1, SLC22A3, SLC22A4, SLC24A3, SLC25A13, SLC25A24, SLC25A25, SLC27A3, SLC28A2, SLC28A3, SLC2A12, SLC2A14, SLC2A3, SLC2A6, SLC30A7, SLC34A2, SLC35A1, SLC35B2, SLC36A4, SLC39A7, SLC39A8, SLC40A1, SLC43A2, SLC44A2, SLC4A2, SLC5A6, SLC5A8, SLC5A9, SLC60A1, SLC67A1, SLC6A16, SLC6A3, SLC6A4, SLC7A10, SLC7A11, SLC7A7, SLC9A5, SLC9A7, SLC9A9, SLCO1B3, SLCO2A1, SLCO2B1, SLCO4C1, SLFN11, SLIT2, SLIT3, SLN, SLPI, SMOC1, SMUG1, SMYD5, SNAI2, SNAP23, SNCA, SNCAIP, SNRK, SNRPN, SNX1, SNX10, SNX2, SNX22, SNX25, SNX30, SOCS3, SORBS1, SORD, SORT1, SOSTDC1, SOX17, SOX18, SOX21, SOX7, SPACA9, SPAG6, SPARCL1, SPART, SPATA18, SPATA4, SPATS1, SPATS2, SPC25, SPINK4, SPINT1, SPMIP6, SPOCK2, SPON1, SPRING1, SPRY2, SPTB, SPTBN1, SPTBN5, SRGN, SRL, SRM, SRPRB, SRPX, SSBP2, SSH2, SSTR1, SSTR2, ST3GAL6, ST6GALNAC2, ST6GALNAC3, ST6GALNAC5, ST6GALNAC6, ST7, ST8SIA6, STAB2, STAC, STAP2, STARD13, STARD8, STEAP4, STK10, STK36, STOM, STOML3, STON1, STX11, STX12, STX2, STXBP6, STYK1, SULT1A2, SUSD2, SUSD4, SVEP1, SYDE1, SYMPK, SYNJ2, SYNPO2, SYNPO2L, SYT11, SYT12, SYT13, SYT15, SYT8, SYTL1, SYTL2, SYVN1, TACC1, TAF6, TAL1, TAMALIN, TANC1, TAOK1, TARBP1, TARP, TBC1D10B, TBC1D16, TBC1D2, TBC1D4, TBC1D9, TBCD, TBX4, TBXAS1, TCEAL1, TCEAL2, TCEAL7, TCF21, TCF4, TCIM, TDRD1, TDRD10, TEK, TEKT1, TEKT2, TEKT3, TENT5B, TEP1, TFAP2D, TFAP4, TFCP2L1, TFF1, TFF2, TFPI, TFRC, TGFBR3, TGM1, TGM2, THBD, THNSL1, THOP1, THSD1, TIE1, TIGD2, TIMM8A, TIMP3, TIPARP, TIPE3, TJP1, TJP2, TJP3, TLCD3A, TLCD3B, TLE3, TLE4, TLK1, TLL1, TLR7, TM4SF18, TM4SF4, TM4SF5, TM6SF1, TMC4, TMC6, TMED3, TMED9, TMEM100, TMEM106C, TMEM108, TMEM35A, TMEM37, TMEM47, TMEM52, TMEM54, TMEM62, TMEM63C, TMEM64, TMEM71, TMEM79, TMEM87B, TMEM88, TMEM92, TMEM98, TMOD1, TMPRSS2, TMT1A, TNFRSF10A, TNFRSF18, TNFRSF25, TNFSF10, TNNC1, TNNI3, TNS1, TNS3, TNS4, TOM1L1, TOX, TPCN1, TPK1, TPPP, TPSAB1, TPST2, TRAF4, TRAK2, TRAP1, TREM1, TRIB3, TRIM11, TRIM22, TRIM31, TRIM47, TRIM65, TRPC1, TRPC6, TRPV2, TSC22D3, TSEN54, TSPAN12, TSPAN13, TSPAN18, TSPAN2, TSPAN32, TSPAN7, TSPO, TSPYL1, TTC7B, TTLL12, TTLL4, TTLL7, TUBA1A, TUBB1, TUBB6, TUT7, TYROBP, TYRP1, UACA, UBAP2L, UBE2B, UBE2E2, UBL3, UCHL1, UCHL5, UCK2, UCN, UGDH, UGT8, ULK2, UMODL1, UNC13B, UPK3B, USHBP1, USP44, USP49, USP53, UST, VAMP5, VAPA, VASH1, VEGFD, VEPH1, VGF, VGLL3, VIL1, VIM, VIP, VIPR1, VLDLR, VMO1, VNN2, VSIG2, VSIG4, VSIR, VSNL1, VWA1, VWA2, VWF, WASF3, WDR12, WDR24, WDR46, WDR49, WDR62, WDR72, WDR74, WDR77, WFDC1, WFDC10B, WFDC6, WFS1, WHRN, WNT11, WNT2B, WNT3A, WNT7A, WWC2, XPNPEP3, XPO5, XRCC2, XRCC3, XYLB, XYLT2, YBX2, ZBED2, ZBTB16, ZBTB38, ZC3H12B, ZDHHC14, ZDHHC2, ZFHX2, ZFP2, ZFP36L2, ZFPM2, ZHX3, ZIC2, ZKSCAN1, ZMYND10, ZMYND15, ZMYND19, ZMYND8, ZNF114, ZNF12, ZNF195, ZNF215, ZNF223, ZNF239, ZNF25, ZNF281, ZNF331, ZNF341, ZNF366, ZNF408, ZNF423, ZNF444, ZNF486, ZNF500, ZNF521, ZNF577, ZNF579, ZNF600, ZNF669, ZNF687, ZNF69, ZNF691, ZWINT
Column: 12672_2025_2262_MOESM2_ESM.xlsx-Sheet_1-Only_DEGs

Genes (1048): AAK1, AARS1, ABCA1, ABCC6, ABI3, ABL1, ACD, ACER2, ACKR1, ACLY, ADCY1, ADCY2, ADCY3, ADCY5, ADCY6, ADCY7, ADCY8, ADIPOQ, ADIPOR1, AGO1, AGO2, AGO3, AGO4, AGPAT2, AHR, AIFM1, AIMP2, AKAP4, AKR1B1, AKT1, AKT1S1, AKT2, AKT3, AKTIP, ALDH9A1, ALDOA, ALKBH3, ALOX15B, ANAPC1, ANAPC10, ANAPC11, ANAPC2, ANAPC4, ANAPC5, ANAPC7, ANXA5, APEX1, APOC3, APP, APPL1, APTX, AR, AREG, ARF1, ARG2, ARHGAP1, ARID1A, ARID1B, ARID3A, ARID4B, ARID5A, ASF1A, ASPH, ASS1, ASXL2, ATF2, ATF4, ATF6, ATF6B, ATF7IP, ATG10, ATG101, ATG12, ATG13, ATG16L1, ATG4D, ATG5, ATG7, ATM, ATP5PO, ATP6V0A2, ATP6V0C, ATR, ATRAID, ATRX, ATXN10, B3GAT1, BACH1, BAG3, BAK1, BAP1, BAX, BAZ1A, BCL10, BCL11B, BCL2, BCL2A1, BCL2L1, BCL2L11, BCL3, BCL6, BCLAF1, BDNF, BECN1, BHLHE40, BIN1, BIRC2, BIRC3, BLK, BLVRA, BMAL1, BMI1, BMP4, BMS1, BNIP3L, BRAF, BRCA1, BRCA2, BRD4, BRD7, BRIP1, BSCL2, BTG3, BUB3, CABIN1, CACNA1A, CALCA, CAMK4, CAMKK2, CAPNS1, CARD10, CARF, CARM1, CASP2, CAVIN1, CBS, CBX2, CBX6, CCL1, CCL13, CCL26, CCL4, CCL7, CCN2, CCN6, CCND1, CD14, CD28, CD40LG, CD82, CDC16, CDC23, CDC26, CDC27, CDC42, CDC45, CDCA4, CDK1, CDK18, CDK2, CDK2AP1, CDK4, CDK5, CDK7, CDKN1A, CDKN1B, CDKN2AIP, CDKN2C, CDKN2D, CEBPA, CEBPB, CEBPG, CFLAR, CHD5, CHEK2, CHUK, CIP2A, CISD2, CKAP2, CKB, CLCA2, CLPP, CLSPN, CLU, CNOT6, CNOT6L, CNR1, COX5B, CPEB1, CPT1C, CREB1, CREB3, CREB3L1, CREB3L2, CREB3L3, CREB5, CREBBP, CREG1, CRTC2, CSF2RB, CSNK1A1, CSNK2A1, CTF1, CTH, CTNNB1, CTSB, CTSD, CTSZ, CUL4B, CUX1, CXCL8, CXCR2, CYB5R3, CYCS, CYP26A1, CYP3A4, DAO, DAXX, DBN1, DCTN1, DDAH2, DDB1, DDB2, DDIT3, DDIT4, DEK, DEPTOR, DGCR8, DHRS2, DHX9, DICER1, DIDO1, DIRAS3, DKK1, DLAT, DLC1, DMTF1, DNAJC2, DNM1L, DNMT1, DNMT3A, DNMT3B, DOT1L, DPY30, DUSP16, DUSP21, DUSP3, DUSP6, DYRK1A, E2F1, ECRG4, EDARADD, EED, EEF1A1, EEF1B2, EEF1E1, EEF2, EGFR, EGLN1, EHF, EHMT1, EHMT2, EID3, EIF2AK2, EIF2AK3, EIF4E, EIF4E1B, EIF4E2, EIF4G2, EIF5A, ELAVL1, ELN, ELOA, EMD, ENDOG, EP300, EP400, EPHA3, EPHA5, EPOR, EPS8, ERBB2, ERCC1, ERCC2, ERCC3, ERCC4, ERCC5, ERCC6, ERCC8, EREG, ERF, ERGIC2, ERVW-1, ESPL1, ESR1, ESR2, ESRRB, ETV6, EWSR1, FADS1, FASN, FASTK, FBXO22, FBXO31, FBXO4, FBXO5, FBXW11, FDPS, FERMT1, FERMT2, FGF21, FGF23, FGF7, FGFR1, FGFR2, FGFR3, FIS1, FLT1, FNTB, FOXA2, FOXD1, FOXL2, FOXO1, FOXO3, FOXO4, FOXP1, FOXP3, FSCN1, FXN, FXR1, FZR1, G6PD, GADD45G, GATA4, GCK, GCLC, GCLM, GEMIN2, GGCT, GH1, GHRH, GHRHR, GKN1, GLI1, GMPS, GNAO1, GNMT, GPI, GPX1, GPX4, GRB2, GRIA2, GRIK2, GRK4, GRK6, GRN, GRPR, GRSF1, GSK3A, GSK3B, GSR, GSS, GSTP1, GTF2H2, GUCY2C, H2AB1, H2AC14, H2AC18, H2AC19, H2AC4, H2AC6, H2AC7, H2AZ1, H2BC1, H2BC11, H2BC12, H2BC12L, H2BC13, H2BC15, H2BC17, H2BC21, H2BC26, H2BC3, H3-3A, H3-4, H3C1, H3C10, H3C11, H3C12, H3C13, H3C14, H3C15, H3C2, H3C3, H3C6, H3C8, H4C1, H4C11, H4C13, H4C14, H4C15, H4C16, H4C2, H4C3, H4C4, H4C5, H4C6, H4C8, H4C9, HAUS4, HAVCR2, HBP1, HDAC1, HDAC2, HDAC3, HDAC4, HDAC7, HEPACAM, HESX1, HGF, HIC1, HIF1A, HIPK2, HIRA, HIVEP1, HJURP, HMGA2, HMGB1, HMGB2, HMGCR, HNRNPA1, HNRNPA3, HNRNPAB, HNRNPC, HNRNPD, HOPX, HOXA9, HOXC4, HRAS, HS2ST1, HSF1, HSP90AA1, HSP90AB1, HSPA1A, HSPA1B, HSPA5, HSPA8, HSPA9, HSPB1, HSPD1, HTRA1, HTRA2, HTT, IDH1, IDO1, IFI16, IFNB1, IFNG, IGF1, IGF1R, IGF2, IGFBP1, IGFBP2, IGFBP5, IKBKB, IKBKG, IL12B, IL15, IL1RN, IL2, IL21, IL24, IL2RB, IL2RG, IL4, IL6ST, IL7, ILF3, ILK, IMMT, INCENP, ING1, ING2, ING5, INS, INSR, IRAK4, IRF5, IRS1, IRS4, ITGB3, ITPK1, ITPKB, ITPR2, ITPR3, ITSN2, JPT1, JUND, KAT5, KAT6A, KCNA1, KCNA3, KCNJ12, KDM1A, KDM2B, KDM4A, KDM4C, KDM5B, KDM6B, KEAP1, KIR2DL4, KNDC1, KRAS, KRT5, KSR2, LAMP2, LATS1, LBR, LDLRAP1, LEO1, LGALS3, LGALS9, LIMA1, LIN52, LIN54, LMNA, LOX, LOXL2, LPAR1, LPAR3, MAD1L1, MAD2L1BP, MAEL, MAF, MAGEA2, MAGOHB, MAML1, MAP2K1, MAP2K2, MAP2K3, MAP2K4, MAP2K6, MAP2K7, MAP3K1, MAP3K14, MAP3K5, MAP3K6, MAP3K7, MAP4K1, MAP4K4, MAPK10, MAPK11, MAPK12, MAPK14, MAPK3, MAPK7, MAPK8, MAPK9, MAPKAPK2, MAPKAPK3, MAPKAPK5, MAPT, MARCHF5, MARCKS, MAST1, MATK, MAVS, MAX, MCM3AP, MCM7, MCRS1, MCU, MDC1, MDH1, MDM2, MDP1, ME1, ME2, MECP2, MED12, MEF2A, MEIS2, MEN1, MEOX1, METTL14, MFN1, MINK1, MITF, MKNK1, MKRN1, MLH1, MMP2, MNX1, MOB3A, MORC3, MORF4L1, MOS, MRE11, MRTFA, MRTFB, MSN, MT-CO1, MTDH, MTHFD2, MTOR, MUS81, MVK, MVP, MXD1, MXD4, MXI1, MYBBP1A, MYBL2, MYC, MYCN, MYD88, NACC1, NADK, NAMPT, NANOG, NBN, NBR1, NCAM1, NCAPG2, NCAPH2, NCOR2, NDRG1, NDST2, NEDD4, NEK1, NEK4, NEK9, NF2, NFE2L1, NFE2L2, NFKB1, NFKB2, NGF, NGFR, NHEJ1, NINJ1, NIPA2, NLK, NLRX1, NOG, NOLC1, NOX1, NPM1, NPTXR, NR1H2, NR2E1, NRAS, NRF1, NRG1, NRSN2, NSMCE2, NSUN2, NUAK1, NUAK2, NUDT1, NUDT5, NUTF2, OGG1, OGT, OPA1, ORAI1, ORC1, OTX2, OXTR, P3H1, PAK2, PAK4, PAPPA, PARK7, PATZ1, PAX3, PAX8, PBRM1, PCGF2, PCK1, PCMT1, PCNA, PDCD10, PDCD11, PDCD4, PDGFRB, PDIK1L, PDPK1, PDZD2, PEA15, PEBP1, PELP1, PES1, PEX19, PGD, PGR, PHB1, PHB2, PHC1, PHC2, PHC3, PHGDH, PI4KB, PIAS4, PIDD1, PIGF, PIK3CA, PIK3CB, PIK3CD, PIK3R2, PIK3R3, PIK3R5, PIM1, PIN1, PINK1, PINX1, PIR, PLA2R1, PLAUR, PLCG1, PLCG2, PLD2, PML, PMVK, PNPT1, PON1, POT1, POU1F1, POU3F1, POU5F1, PPARD, PPIB, PPM1B, PPP1CA, PPP1R13B, PPP2R1A, PRDX1, PRG2, PRKAA1, PRKAA2, PRKAB1, PRKAB2, PRKACA, PRKACB, PRKACG, PRKAG1, PRKAG2, PRKAG3, PRKCA, PRKCB, PRKCD, PRKCI, PRKCQ, PRKD2, PRKDC, PRKN, PRL, PRMT1, PRMT6, PRODH, PROX1, PRPF19, PSMA2, PSMA5, PSMB1, PSMB5, PSMD14, PTEN, PTK2, PTK2B, PTPN1, PTPN11, PTPN6, PURB, PYGL, RAC1, RACGAP1, RACK1, RAD21, RAD23B, RAD50, RAD51C, RAF1, RAN, RANBP9, RAP1GAP, RASSF1, RASSF4, RASSF5, RB1CC1, RBBP4, RBBP7, RBL1, RBL2, RBM38, RBM39, RBPJ, RBX1, RELA, RELB, RET, RHEB, RHOA, RICTOR, RIGI, RING1, RIPK1, RIT1, RNASEH2B, RNASEL, RNASET2, RNF114, RNF2, ROMO1, RORA, RPL11, RPL5, RPS14, RPS27A, RPS6KA1, RPS6KA2, RPS6KA3, RPS6KA5, RPS6KA6, RPS6KB1, RPS6KB2, RPS9, RPTOR, RRAS2, RRM1, RRM2B, RRP8, RTN4, RUNX1, RUVBL2, RXRB, S100A6, SALL1, SATB1, SCMH1, SDC1, SDHC, SELENOH, SELENON, SENP1, SENP7, SERPINB2, SERPINE1, SESN3, SGK1, SHC1, SIAH1, SIK1, SIN3B, SIRT1, SIRT2, SIRT3, SIRT6, SIRT7, SIX6, SKIL, SKP2, SLC13A3, SLC16A7, SLC25A5, SLC52A1, SLC5A2, SMAD1, SMAD2, SMAD3, SMAD4, SMAD5, SMARCA2, SMARCA4, SMARCB1, SMARCD1, SMC1A, SMC2, SMC5, SMC6, SMG1, SMURF2, SNAI1, SOCS1, SOD1, SOD2, SORBS2, SOX1, SOX2, SOX5, SP1, SPAG9, SPHK1, SPIN1, SPOP, SPRTN, SQSTM1, SRC, SREBF1, SRF, SRSF1, SRSF2, SRSF3, SST, SSTR3, SSX2, STAG2, STAT3, STAT5A, STAT5B, STAT6, STIM1, STK11, STK32C, STK4, STK40, STN1, STUB1, SUMO2, SUMO3, SUN1, SUV39H1, SUZ12, SYK, SYT1, SYT7, TAB1, TAB2, TADA3, TBK1, TBPL1, TEAD1, TEAD4, TERF1, TERF2, TERF2IP, TERT, TFDP1, TFG, TGFB1, TGFB1I1, TGFBI, TGFBR1, THRB, TICAM1, TIGAR, TIRAP, TLR10, TLR2, TLR3, TMEM140, TMEM67, TMEM9B, TNFRSF10C, TNFRSF11A, TNFRSF11B, TNFRSF13C, TNFRSF1A, TNFSF11, TNFSF13B, TNFSF14, TNIK, TNRC6A, TNRC6B, TNRC6C, TOM1, TOP1, TOP3A, TOPBP1, TP53, TP53BP1, TP53BP2, TP53I3, TP53INP1, TP63, TP73, TPP1, TPR, TRA2B, TRADD, TRAF1, TRAF6, TRDMT1, TRIM10, TRIM25, TRIM28, TRPM7, TRRAP, TSC1, TSC2, TSLP, TWIST1, TWIST2, TXN, TYK2, UBA52, UBB, UBC, UBE2D1, UBE2E1, UBE2I, UBE2N, UBE2V1, UBE2V2, UBE3A, UBN1, UBTD1, ULK1, ULK3, USP1, USP28, UTP6, VCAM1, VCAN, VEGFA, VENTX, WEE1, WIPI1, WNT16, WNT5A, WNT7B, WRN, WSB1, WT1, WWP1, XAF1, XIAP, XPC, XPO1, XRCC6, YAP1, YBX1, YEATS4, YPEL3, YWHAB, YWHAZ, YY1, ZAP70, ZBTB7A, ZCCHC10, ZDHHC3, ZEB1, ZFX, ZMAT3, ZMPSTE24, ZMYND11, ZNF148, ZNF207
Column: 12672_2025_2262_MOESM2_ESM.xlsx-Sheet_1-Only_CSGs

Genes (419): ABCA12, ABCA4, ABCB6, ABCC3, ADAM28, ADAM8, ADAMDEC1, ADGRF1, ADORA2B, AGMAT, AHDC1, ALDH18A1, ANGPTL4, ANKRD22, APOBEC3B, ARFGAP1, ARHGEF16, ARSL, ASF1B, ASPM, ATAD2, ATAD3A, ATP10B, B3GNT3, BAIAP2L1, BAIAP2L2, BATF, BIK, BPNT1, C1GALT1, C6orf141, CA9, CAD, CAPN12, CBLC, CCL22, CCNB2, CCNF, CD19, CD24, CD79A, CDC20, CDCA3, CDCA5, CDCA7, CDCA8, CDH15, CDH3, CDKN3, CDT1, CEACAM5, CEACAM6, CELSR3, CENPE, CENPF, CENPM, CEP55, CFB, CHMP4B, CHPF, CHST6, CHTF18, CILP, CKMT1A, CLDN1, CLDN10, CLDN3, CLDN4, CLDN9, CNFN, CNGB1, COL10A1, COL17A1, COL1A1, COL1A2, COL3A1, COL5A1, COL5A2, COL6A3, COL7A1, COL9A2, COMP, COXFA4L3, CP, CRABP2, CRLF1, CST1, CST2, CTHRC1, CXCL13, CXCL14, CYP24A1, CYP27B1, CYP2J2, DBNDD1, DDIT4L, DERL3, DNAJC12, DNAJC3, DNASE1, DPP9, DRD4, DSG2, DSP, DUS1L, EEF1A2, EFNA4, EGLN3, ELF3, ELMO3, EPHB2, EPN3, ERO1A, ESPN, ETNK2, ETV4, F12, F2RL1, FAM53A, FAP, FBXL16, FBXO2, FCGBP, FCHO1, FGF11, FHOD3, FIRRM, FKBP10, FKBP11, FNDC1, FNDC4, FOXD2, FRK, FUT2, FUT3, GALNT6, GCAT, GCNT3, GFRA3, GFUS, GJB2, GNPNAT1, GPR37, GPT2, GPX2, GREM1, GRHL2, GRTP1, GYG2, H1-0, HABP2, HAMP, HAPLN3, HCN3, HGD, HKDC1, HMMR, HOOK1, HROB, HS3ST1, HS6ST2, HSD17B1, HSH2D, IER3, IER5L, IGF2BP3, IGSF9, IKBKE, IL2RA, IL4I1, INAVA, ISG15, ITGA11, ITPKA, JSRP1, KCNK1, KCNK12, KCNK5, KCNN4, KCNQ3, KCTD13, KDELR2, KDELR3, KIF12, KIF14, KIF15, KIF26B, KIF4A, KIFC2, KIRREL1, KISS1R, KNTC1, KPNA2, KRT15, KRT17, KRT8, KRTCAP3, LEMD1, LENG8, LGR4, LIF, LRFN4, LSR, MAMDC4, MAP3K9, MARCKSL1, MARVELD3, MC1R, MCM2, MCM4, MELK, MESP1, METTL27, MGRN1, MKI67, MMP11, MMP15, MRPL12, MST1R, MUC16, MUC20, MX2, MXRA5, MYBPH, MYO7A, NARF, NECTIN4, NET1, NGEF, NME1, NMU, NOS1AP, NPAS2, NPM3, NPTX2, NRIP3, NT5E, NUP210, NUSAP1, OCIAD2, PACS1, PAFAH1B3, PAK6, PANX2, PBK, PC, PCLAF, PCP4, PCSK1N, PDIA4, PDZK1IP1, PERP, PEX6, PFKP, PGF, PGGHG, PGM2L1, PHKA1, PHLDA2, PIM2, PIMREG, PLEK2, PLEKHG6, PLK4, PLOD2, PLPP2, PLXNA3, PLXNB3, PMAIP1, PODXL2, POLE2, POLQ, POSTN, POU2AF1, PPP1R14B, PRC1, PROM2, PRR11, PRR7, PRSS22, PSG1, PTGFRN, PTK6, PTPRH, PYCR1, PYGO2, RAB15, RAB25, RAB26, RAC3, RAD51AP1, RAD54L, RALGPS2, RAMP1, RAPGEFL1, RASAL1, RASEF, RCOR2, REEP6, RGS17, RHBDL1, RHOD, RHPN2, RNF39, RNF43, RPL39L, RRBP1, S100P, SACK1A, SACK1E, SALL4, SAMD10, SAMD4B, SCAMP5, SCG5, SCIN, SDS, SERINC2, SFMBT2, SFXN1, SGPL1, SGPP2, SIX4, SLC16A3, SLC16A9, SLC1A4, SLC23A3, SLC25A10, SLC25A37, SLC27A2, SLC29A2, SLC29A4, SLC2A1, SLC2A5, SLC35F2, SLC39A11, SLC41A2, SLC44A4, SLC4A11, SLC5A3, SLC6A8, SLC7A5, SLFN13, SMPDL3B, SOX9, SPAG4, SPAG5, SPC24, SPDEF, SPINK1, SPIRE2, SPP1, SPSB1, SPTBN2, SRD5A1, SRPK1, SRPX2, ST14, ST6GALNAC1, STIL, STK32A, STK39, STRA6, STX1A, SULF1, TAF13, TBC1D24, TBC1D3B, TBX15, TCN1, TDRKH, TESC, TFAP2A, TFAP2C, TGFA, THBS2, THY1, TK1, TLCD1, TMC5, TMEM132A, TMEM156, TMEM45B, TMEM63A, TMEM86B, TMPRSS13, TMPRSS4, TMPRSS6, TMT1B, TNC, TNFRSF12A, TNFRSF21, TNNT1, TOP2A, TRIM2, TRIM46, TRIP13, TROAP, TSPAN5, TTYH3, TUBB2B, TUBB3, UBD, UBE2O, UBE2T, UHMK1, UNC5CL, VPREB3, VSIG1, VTCN1, WFDC2, WFDC3, WNT10A, WNT3, XDH, XKRX, XPR1, ZNF692, ZSWIM4
Column: 12672_2025_2262_MOESM2_ESM.xlsx-Sheet_1-WGCNA_AND_DEGs_NOT_CSGs

Genes (5): APOE, ERRFI1, LIN9, MET, MMP14
Column: 12672_2025_2262_MOESM2_ESM.xlsx-Sheet_1-WGCNA_AND_CSGs_NOT_DEGs

Genes (232): A2M, ABCB1, ABI3BP, ADCY4, ADCY9, ADH1B, ADH5, ADIPOR2, AGER, AGTR1, ALDH2, ARHGAP18, ARPC1B, ARRB1, ASAH1, ATF3, AXL, BCL2L2, BMP2, BMP6, BMPR2, BTG1, BTG2, BTK, BUB1B, C1QA, CALR, CAT, CAV1, CAVIN1, CBX4, CBX5, CBX7, CBX8, CCL2, CCL20, CCL21, CCL3, CCN2, CCNA1, CCND3, CCNE1, CCNE2, CD34, CD44, CD55, CD9, CDC25A, CDC6, CDC7, CDH1, CDK5R1, CDK6, CDKN1C, CDKN2A, CDKN2B, CEACAM1, CETP, CIT, CREB3L4, CRISPLD2, CTNNAL1, CXCL1, CXCL12, CXCL2, CYBB, DHCR24, DKC1, DLL3, DPP4, DUSP1, DUSP4, E2F3, E2F7, EFEMP1, EGF, EGR1, EGR2, EIF4EBP1, ENG, ENO1, ENO2, ENTPD7, EPAS1, ETS1, ETS2, FANCD2, FAS, FBP1, FEN1, FGF2, FOS, GAPDH, GHR, GJA1, GNG11, GPC3, GSTA4, H2AC8, H2AX, H2BC9, H3-3B, H3C4, H3C7, HAS1, HBEGF, HELLS, HK3, HMGA1, HSPA2, ID1, ID2, IGFBP7, IL1A, IL1B, IL1R1, IL6, IL7R, IRF1, IRF3, IRF7, IRS2, ITPR1, JAK2, JDP2, JUN, JUNB, KDR, KIT, KL, KLF4, LATS2, LAYN, LEP, LEPR, LIMK1, LMNB1, LRP2, LRRK2, LY6D, MAD2L1, MAPK1, MCAM, MCL1, MIF, MME, MMP10, MMP13, MMP3, MOV10, MSRA, MST1, MT1E, MT1G, MUC4, MYLK, NDN, NEK6, NF1, NFKBIA, NLRP3, NOTCH1, NOTCH3, NR3C1, NTN4, P2RY14, PAPSS2, PARP1, PDGFB, PDGFRA, PECAM1, PIK3C2A, PIK3R1, PLA2G2A, PLK1, POU2F1, PPARG, PPARGC1A, PPM1D, PPP2R5A, PRKCH, PRKD1, PTGS2, RAPGEF4, RARB, RB1, RBP1, RBP2, RECK, RNASEH2A, RRAD, SAMHD1, SAT2, SELENBP1, SESN1, SETD1A, SFRP1, SLC31A2, SMAD6, SMAD7, SMAD9, SOCS2, SPARC, SPI1, SPINT2, SUPT5H, TAGLN, TBX2, TBX3, TCF3, TGFB2, TGFBR2, TIMELESS, TINF2, TLR4, TLR8, TNF, TNFAIP3, TNFRSF1B, TNFSF13, TNFSF15, TRAF2, TRAF3, TRPM8, TSC22D1, TXNIP, VDR, VEGFC, WIF1, WNT2, ZFP36, ZNF217
Column: 12672_2025_2262_MOESM2_ESM.xlsx-Sheet_1-DEGs_AND_CSGs_NOT_WGCNA

Genes (74): ADCK5, AGR2, AGT, AIM2, ANLN, AURKA, AURKB, BIRC5, BLM, BUB1, CCL19, CCNA2, CCNB1, CDCA2, CENPA, CHAF1B, CHEK1, CRTC1, DTL, E2F2, ECT2, EZH2, FOXA1, FOXA3, FOXM1, FOXQ1, GDF15, GMNN, GTSE1, H2AC20, H2BC14, H2BC5, H4C12, HMGB3, HOXB7, HYOU1, IGFBP3, INPP4B, ITGA2, ITGB4, KIF11, KIF20A, KIF2C, KIFC1, KRT19, LCN2, MDK, MMP1, MMP12, MMP7, MMP9, NEK2, NOX4, NQO1, PITX1, PLAU, PSAT1, PTGES, PTTG1, RCC1, RECQL4, RRM2, SESN2, SFN, SIX1, SOX4, STAT1, TACC3, TIMP1, TPX2, TTK, TYMS, UBE2C, UHRF1
Column: 12672_2025_2262_MOESM2_ESM.xlsx-Sheet_1-WGCNA_AND_DEGs_AND_CSGs

Paper: PMC11961801
